Paper: PMC8322418
Gene lists read by software from the paper's tables and supplementary files (Rummagene). Names were converted to human gene symbols, whatever the organism studied; row order is not kept.

Column: 41598_2021_94919_MOESM1_ESM.xlsx-LUM_A-TF
Caption: Supplementary Information 1
Genes (26): AKAP8L, BACH1, CASZ1, CDC5L, DOT1L, ETV2, GPBP1, HOXD11, IKZF2, IRF8, MYT1, NFE2L2, PRRX1, PURG, REPIN1, SON, SP3, TBX21, THAP1, THAP11, TSC22D1, YY1, ZNF366, ZNF580, ZNF627, ZNF76

Column: 41598_2021_94919_MOESM1_ESM.xlsx-LUM_B-TF
Caption: Supplementary Information 1
Genes (27): AEBP1, BACH1, CDC5L, ETV2, FOXD4L6, FOXE1, GPBP1, HMGN3, IRF8, MBD6, MECP2, MYT1, PRRX1, REPIN1, SAFB, SON, SP3, STAT4, TBX21, THAP1, TSC22D1, YY1, ZEB2, ZNF366, ZNF655, ZNF76, ZNF766

Column: 41598_2021_94919_MOESM1_ESM.xlsx-Normal-TF
Caption: Supplementary Information 1
Genes (100): AEBP1, AHDC1, AKAP8L, ANKZF1, ATF6, BACH1, BNC2, CASZ1, CDC5L, CENPA, CENPT, CREB1, CXXC1, DR1, E2F5, EBF1, EBF3, ESR1, ETV2, EVX1, FOXA1, FOXD4L6, FOXE1, FOXM1, GATA3, GPBP1, GTF2B, HOXD11, IKZF2, IRF1, IRF3, IRF8, JAZF1, LCOR, MAF, MAFB, MBD6, MBNL2, MECP2, MTF2, NFE2L2, NFIB, NFIC, NKX3-2, OSR1, PA2G4, PAX3, PLAGL1, PLSCR1, POU2AF1, PPARG, PRDM14, PRRX1, PURG, REPIN1, SETBP1, SETDB1, SMAD4, SNAI2, SNAPC4, SON, SOX10, SP2, SPDEF, STAT2, STAT4, TBPL1, TBX21, TFDP1, TGIF1, THAP1, THAP11, THAP7, TSC22D1, TSHZ2, WT1, YY1, ZBTB20, ZBTB40, ZBTB48, ZEB2, ZGPAT, ZNF142, ZNF148, ZNF205, ZNF324, ZNF366, ZNF428, ZNF493, ZNF512, ZNF518B, ZNF573, ZNF580, ZNF613, ZNF626, ZNF627, ZNF655, ZNF687, ZNF692, ZNF76

Column: 41598_2021_94919_MOESM1_ESM.xlsx-HER_2-TF
Caption: Supplementary Information 1
Genes (49): AEBP1, AHDC1, AKAP8L, CASZ1, CDC5L, CENPA, CREB1, DR1, ESR1, ETV2, FOXD4L6, GATA3, IKZF2, IKZF4, IRF8, LCOR, LYL1, MAFB, MECP2, NFE2L2, PCGF6, POU2F1, PRRX1, PURG, RBPJL, REPIN1, RFX1, RUNX3, SNAPC4, SON, TBX21, THAP1, THAP11, TSC22D1, YBX1, YY1, ZBTB40, ZBTB48, ZEB2, ZNF148, ZNF205, ZNF324, ZNF366, ZNF580, ZNF627, ZNF641, ZNF655, ZNF692, ZNF76

Column: 41598_2021_94919_MOESM1_ESM.xlsx-Claudin_Low-TF
Caption: Supplementary Information 1
Genes (66): AEBP1, AKNA, BNC2, CBX2, CDC5L, CENPA, CTCF, DNMT1, DOT1L, E2F2, E2F3, EBF1, ELF1, ELF4, ESR1, ETV2, FOXA1, FOXC1, FOXE1, FOXG1, FOXM1, GATA3, GPBP1, GTF2I, HMGA1, HMX1, IRF3, IRF8, KLF12, LYL1, MBD6, MBNL2, MTF2, MYT1, NFE2L2, NKX2-6, NKX6-2, NR1H3, PAX3, POU2AF1, PRDM14, PURA, REPIN1, SAFB, SON, SOX10, SP140, SP3, SPDEF, SPI1, STAT1, STAT4, TBX21, THAP1, TSC22D1, TSHZ3, YY1, ZBTB4, ZEB2, ZNF331, ZNF492, ZNF493, ZNF580, ZNF598, ZNF766, ZNF831

Column: 41598_2021_94919_MOESM1_ESM.xlsx-Basal-TF
Caption: Supplementary Information 1
Genes (53): AEBP1, AKAP8L, AKNA, BACH1, BCL11A, CCDC17, CDC5L, CENPA, CREB1, E2F5, EBF1, ETV2, FOXA1, FOXC1, FOXD4L6, FOXM1, GPBP1, HIF1A, IKZF2, IRF8, LYL1, MAX, MBD6, MECP2, MYC, NFE2L2, OTP, PLSCR1, POU2AF1, POU2F1, PURG, REPIN1, SON, SOX10, SP3, SPDEF, SPI1, STAT2, STAT4, TBX21, THAP1, THAP11, TSC22D1, TSHZ3, XBP1, YY1, ZBTB40, ZEB2, ZNF366, ZNF627, ZNF655, ZNF692, ZNF766

Column: 41598_2021_Article_94919.nxml--TF_closeness_centrality_hub
Caption: Normal-like, Luminal A, Luminal B, HER2 enriched, and Basal/Triple negative breast cancer (TNBC) (Fig. **5**)  METABRIC summaryFOXM1REPIN1AKAP8LTBX21TSC22D1
Genes (5): AKAP8L, FOXM1, REPIN1, TBX21, TSC22D1
